Gene lists read by software from the paper's tables and supplementary files (Rummagene). Names were converted to human gene symbols, whatever the organism studied; row order is not kept.

Genes (166): CCL20, VASN, PROC, CCL5, PTPRS, IL10RB, CRTAC1, PLA2G7, CST3, FGF19, NOTCH1, QPCT, CX3CL1, CSF1, APOM, CA1, CCL8, TIE1, S100A12, ICAM1, PLXNB2, ST6GAL1, STAMBP, THBS4, TNFRSF9, ANGPTL3, CD46, NRP1, GAS6, NID1, TNFSF12, IFNG, TSLP, CDH1, NRTN, CXCL1, CCL14, TCN2, PCOLCE, IL17A, CD5, FETUB, KITLG, CA3, COL18A1, IGFBP3, CCL3, CD274, OSMR, SPARCL1, TNFSF10, IL17C, IL5, CCL4, TNFRSF11B, CST5, FCGR2A, TNFSF14, CCL19, SLAMF1, TGFA, LYVE1, VEGFA, IL13, SULT1A1, CXCL11, LILRB2, ICAM3, SERPINA7, CHL1, MBL2, FCGR3B, MMP10, TGFBR3, TNC, SERPINA5, GP1BA, IL10, F7, CXCL6, OSM, IGFBP6, LTBP2, ANG, CD40, TIMD4, SOD1, CCL23, IL33, CA4, NGF, PAM, CD6, TIMP1, LCN2, CCL11, IL20RA, HGF, CXCL9, EFEMP1, ARTN, ENG, MFAP5, IL7R, CXCL8, KIT, TNF, UMOD, PLTP, IL6, CCL25, REG3A, MEGF9, DEFA1, GDNF, FAP, LIFR, F11, LILRB1, CFHR5, FCN2, CNDP1, CDCP1, TNXB, REG1A, CCL7, CD59, CCL2, CCL13, IL12B, C1QTNF1, SELL, CXCL10, GNLY, DPP4, DNER, PRSS2, CES1, TGFBI, LIF, NCAM1, TNFSF11, LTA, CR2, IL7, ADA, CCL18, CD8A, IL18, MET, C2, AXIN1, CXCL5, VCAM1, LILRB5, IL4, CCL28, IL2RB, AOC3, IL2, SAA4, COMP, ITGAM, NTF3, CD244, SIRT2
Column: 12975_2025_1353_MOESM1_ESM.xlsx-Systemic_Proteins-Unnamed_0; 12975_2025_1353_MOESM1_ESM.xlsx-Intracranial_Proteins-Unnamed_0

Paper: PMC12596381
